Paper: PMC7757139
Source: Rummagene, which extracts columns of genes from supplementary tables. Genes are given as human symbols even where the study used another organism, and not in the table's order.

Column: ijmsv18p0448.nxml--Gene_markers
Caption: CD8+ T cells, T cells (general), B cells, monocytes, tumor-associated macrophages (TAMs), M1 and M**2**  Correlation analysis between HSF5 and relate genes and markers of immune cells in GEPIANormalPCD8ACD8BCD8A and CD8BCD3DCD3ECD2CD3D, CD3E and CD2CD19CD79ACD19 and CD79ACD86CD115 (CSF1R)CD86 and CD115(CSF1R)
Genes (9): CD2 CD3E OCA2 CD79A CD8A CD3D CD86 CD19 CD8B
